Source: Rummagene, which extracts columns of genes from supplementary tables. Genes are given as human symbols even where the study used another organism, and not in the table's order.

Genes (1010): CTHRC1, S100P, PADI4, GPC3, TNFSF10, UCP2, LYN, MACC1, ELK1, AR, KRT18, BRD7, DKK3, EPO, CREB1, EPHB2, CLU, PLAC8, FLNA, FOXO3, BCL2, CDK3, SOX4, SIRT1, SIM2, PLA2G4A, SERPINI1, OSM, PLAUR, TGFB3, FOSL1, KRT8, PLS3, EIF2S1, CCNA2, PITPNM1, ITGB1, TRAP1, MMP8, FHL2, SNW1, SPOP, TUG1, MTOR, NEDD4L, ITGA3, PCSK1, PDCD1, NANOS3, C5AR1, CTSL, TBL1XR1, FOXO1, IRGM, MAPK1, KLF6, UBR5, DAPK1, CCL20, VHL, ROCK1, F2R, CEBPB, COL8A2, CTBP1, EED, MZF1, CBLB, PIM2, RBFOX3, MICALL2, ELAVL1, SIN3A, CTNNB1, IDH2, HSPB1, SCUBE2, EIF5A2, CCL18, JAG2, LEFTY1, CAPZA1, MYB, PGF, PEAK1, EPHA2, MDK, ERF, FGFR1, FLOT2, KL, DVL2, CDKN1A, PIK3CA, CEACAM6, NEUROG3, SDC2, YPEL3, PTPN14, EPHB3, LGALS9, CSF2, TJP1, GATA3, CXCL8, ITGB6, SATB1, SPZ1, SCRIB, TFDP3, SEMA4A, MYC, PDE4A, HGF, MTUS1, TP73, FURIN, HMGB3, EPB41L3, CRP, YWHAZ, MAPK7, FOXC1, TMPRSS4, KIT, PROX1, EGFL7, LOXL3, NTN4, EPHA8, CDK5, GH1, NR4A1, PIN1, DLX4, ESRP1, BHLHE40, LIMA1, GPR32, APBB1, CXCR4, LGALS1, FSHR, KIF5B, CNTN1, NOTCH1, CSK, PRKAA1, SCIN, BDNF, UIMC1, SMAD4, PAK4, TPBG, CLDN4, TBX2, JUN, PBXIP1, HOXA10, BRCA1, ATM, CCL21, ESR2, ABCB1, CIRBP, IGSF8, ADAM10, TWIST1, ROS1, CCL2, LGR4, MTA1, SALL4, MST1R, TCF4, MAP4K4, ST8SIA1, DICER1, CD44, MAGEC2, NUAK1, WT1, CBY1, SRC, CIP2A, CTSZ, SPP1, TM4SF5, ART1, FGF19, GOLGA2, RASSF1, SOCS3, PBX3, ESRRB, PROKR1, SMC1A, CRIM1, PFN2, TBK1, KRT7, MMP3, BMP7, EPB41L5, EMP3, HS3ST3B1, GLIPR2, REPIN1, RHOC, STC2, MMP7, AQP5, ALDOB, PHLDA2, HPSE, RPS6KB1, HDAC6, XRN2, L1CAM, AMHR2, MUC16, NKX6-1, RUNX2, GLS, POU5F1, CDH11, TEAD2, FBXO45, CEACAM5, MMP9, AFAP1L2, SRI, STAT3, RHOA, MARVELD1, RUNX1, BRF2, PDGFRB, VSNL1, ESRRA, PSTPIP1, ACTN4, TGM2, TSC1, GLI1, STK11, RORC, BRAF, ARMC8, ZNF217, SHH, WWOX, CDH5, LAMA1, GRN, P2RY2, RBP2, ALX4, SRF, ATP5MK, NME1, LEF1, AJUBA, GOLPH3, WASF3, NREP, USP22, PARD6A, PLAGL2, BCL2L1, ADAM17, LRP6, PTHLH, BAG3, WNT3A, AXIN1, GEMIN2, F2RL2, TAB1, PROM1, SOX2, NR1H3, TGFBR1, IL6, WWTR1, RNF111, HINT2, FBXO11, SFRP2, KLF5, MAD2L2, LRRFIP1, CRIPTO, KLF8, INPP4B, NFKB1, SCUBE3, EIF4G1, RASA1, NRP1, LGR5, PRMT1, PRRX2, S100A2, CCR5, KLK6, FOXM1, NR5A2, STAT5A, HNRNPAB, NOTCH4, MYBL2, TWIST2, BCL6, FHL1, TP53BP1, MMP14, NOTCH3, HAND1, CUX1, ALDH1A1, GRHL2, EXOC7, CCL3, GSN, CXCL16, STIM2, CCR7, MED28, AXL, S100A6, VDR, TSC2, ETV1, PHLDA1, EZH2, CCL5, WNT5B, TGFBR2, KRAS, GAPDH, IGF1, BTBD7, RGCC, GLRX, CCR9, SETD7, CRMP1, HK2, PAQR3, OVOL2, FUT4, BBC3, TET3, EDNRA, CUL4A, IRS1, NUMB, ITGB3, MET, CERS6, HOXB9, ACTG2, FBP1, TRPC5, TLN1, GATA6, SMC3, TRPM8, ALAD, AXIN2, PEBP1, SCEL, MRTFA, CRYAB, F3, FAM3C, GMNN, SENP1, SLC30A7, JAG1, KRT19, CCND1, STAT1, TCF3, CLK2, FOXN1, IL18, CDX2, TGFA, RHOG, UHRF2, CAMK1D, SPARC, SATB2, SEMA4C, TBXT, IFT88, MAP3K3, TRIM11, CFTR, UBE3C, CCNDBP1, HOOK1, CCN5, SLIT3, FMR1, RGS3, PTPA, KHDRBS1, TCF21, ETS1, PPP1R8, ZEB2, S100A9, CAV1, HIF1A, WNT5A, ANPEP, SKP2, ID1, BMP2, MYD88, MDM2, FBXW7, PARP1, SPRY2, MLLT3, ADIPOQ, LAMC2, RASAL2, PAG1, EPAS1, GNA13, JUNB, BRMS1, SMAD2, RAC1, STIM1, HES1, DNMT3B, IRF8, TNC, PPARGC1A, KRT17, CTNNBIP1, POMC, HBEGF, MTA3, GJB1, CA9, ADAM12, PRKAA2, SLC2A1, CRKL, MAP2K1, CYP7B1, MCAM, JARID2, SOD2, ECT2, EIF4E, TP63, TIMELESS, ENG, TRIM37, CAVIN1, CDC42, TIMP1, CSNK2B, TCF7, SKIL, HIPK2, TNF, FASN, MYCN, BRD4, PTGS2, COL8A1, ANXA2, POSTN, RUNX3, PRUNE1, CCR6, SEMA3E, NANOG, KLF4, ILK, IGFBP3, YY1, PTP4A2, CD151, FOXA1, EDN1, GIPC2, SUFU, NOTCH2, LOX, GOLM1, TNS1, F11R, CCL19, ARRB1, TLE1, HSF1, SNAI2, PIK3R1, PPM1D, TIAM1, ELF5, POPDC1, STK26, WNT1, SALL1, CARD10, ITGA6, GLS2, PRKCQ, FOXQ1, NOG, MMP1, H2AZ1, EGFR, IMP3, KDM5B, TXN2, HOXB7, CEBPA, ANGPTL4, SREBF1, BTRC, LMNB1, EP300, PCGF2, TFCP2, ACTL6A, MRC2, HRAS, TNFRSF11A, DNAJB6, PRDX1, ENO1, CEMIP, DCLK1, ESR1, CREBBP, SDC1, MICAL2, ITGA2, GKN2, TRPS1, ERBB2, RNF8, SIX1, ATXN1, FBLN5, TGFB1I1, CDK14, LCN2, PTPN11, TBX3, NANOGP8, EHD2, CSPG4, PDCD6IP, RHOB, MTHFD2, CCN1, SPDEF, KLF17, NMI, IRS2, ISG15, LYPD3, FERMT2, VASH2, PEG10, ALK, LRG1, NRP2, HRG, HSPA5, PTPRZ1, TP53INP1, FST, OLA1, CYP4Z1, BOP1, ERN1, ELK3, FRAT1, PTX3, TRIM62, PCBP1, NUCB2, TLE4, DDR2, GDF15, AHR, PAK5, E2F1, IL23A, MCRIP1, QKI, BMI1, HDAC4, NFIL3, STK33, FZD7, HMGA2, NODAL, FGF2, KDR, ROCK2, FOXC2, VEGFA, MYL2, EPCAM, FOXO4, PRSS8, TUFM, ANXA1, HIP1, ID2, FSCN2, EFEMP1, ITGB4, ERG, KDM6B, DLX2, SIAH1, MAPK3, SMAD3, FGF9, SUZ12, TNFSF11, HS6ST2, VWCE, SP1, RDX, VANGL1, EFNB2, FOXK2, MGAT3, TIMP3, GPI, IL6R, CD63, FSTL1, SLC39A6, CXCL14, IL11, GSK3A, MMP2, MBD3, TP53, CYB5R1, MAP3K4, FBLN1, ING4, FSCN1, SKI, IDH1, PPARG, S100A8, CDKL2, TXN, TP53BP2, LGALS3, SIAH2, ETS2, TNFSF15, MDM4, S100A4, SHC1, ANXA5, ASCL1, CCN6, ONECUT2, ACTA2, LIMS1, OCLN, EXOC4, KAT8, MAPK14, MCL1, ACKR4, IKBKG, HSPA4, ASCL2, FLT1, SMAD7, DYRK2, CAPNS1, CTNND1, NTRK2, HTN1, XBP1, DAB2, EML4, RNH1, RELA, HPGD, EIF5A, GLI2, NAMPT, PTEN, FGFR2, CDH13, BMP4, MGLL, TRIM33, SOX3, VSIG4, HSP90AA1, CCNG2, PGRMC1, HAVCR2, RB1, IL1B, HDAC9, PRKCE, NPPA, PDCD4, IGF1R, KDM3A, ABCC3, TRIM28, KMT5A, TIMP2, MMP11, LIN28A, PRKCI, PKD1, IL4, CD24, KCNN4, AGER, LASP1, MSX2, CX3CL1, FN1, KDM6A, AKTIP, CXCL5, THBD, UCHL3, MAGED1, HDGF, MAP3K7, NOX1, SMURF2, TERT, MSN, RACK1, FOXR2, SENP2, PAWR, GJB2, SERPINF1, MMD, TRIM16, ELL3, SERPINB4, TNXB, AJAP1, VIM, HDAC5, TET1, TIPE2, HSPB2, PSME3, HOXA13, TGFBR3, AGTR1, ROR2, IL27, TLR4, KDM1A, CKS2, CRK, PEBP4, SEMA7A, MEF2D, ZMYND8, FOXJ2, PITPNM3, FCN2, LAMA5, CBR1, NTRK3, IL22, RBM8A, ST14, LEP, AQP3, SKP1, PTP4A3, TGFB2, JAK3, CCR2, ESRP2, ARHGEF2, SOX5, STAT5B, HOXA9, PTPN6, ROR1, PCMT1, SQSTM1, PAK1, HDAC1, FKBP5, DDX5, MICA, NR1I2, TEAD1, CYP3A5, AQP9, H2AX, NCSTN, PCDH9, AURKA, FERMT1, NF1, EGF, EGR1, SERPINE1, CXCL9, JAK2, BIRC5, RAB43, TYMS, LHX2, OPRM1, CLDN1, LMNA, TXNIP, FOXP2, RPL22L1, DAB2IP, CLDN7, DDR1, VTN, CYP1B1, ZBTB33, PRRX1, LIF, LOXL2, BMP6, CD274, FOXN3, PDGFD, ELSPBP1, CCND2, HOXB13, FZD2, CXCR2, HDAC8, ADM, RAB22A, NTN1, EHD1, FHOD1, ERBIN, EIF2AK3, IRF6, GLO1, MUC4, ZNF143, NUCLEOLIN, ETV4, ERRFI1, IL17RD, FOXA2, BATF2, YAP1, MTDH, ACVR1, MSI2, CDH1, AGO2, MAPK8, CD36, VGLL4, CEACAM1, LTBP1, POGLUT1, GAB2, ST6GAL1, NCOA3, VCAN, ZFP36, NR2F2, ABCG2, MMP13, PRKCA, ITCH, PIK3R3, CXCL13, MRTFB, RAF1, CUL3, MSLN, HMGB1, PAX2, NKX3-2, WNT11, CEP164, PTN, AKT2, UHRF1, LETMD1, HOXD9, TNFSF12, CDH2, HNF4A, GREM1, SOX17, KDM4B, SPOCK1, MUC1, HIC1, GRIN1, ARHGEF12, SETDB1, FAS, PDGFB, NFKBIA, YBX1, KCNH1, LATS1, NUBPL, G3BP1, YWHAG, EPS8, EPHA4, KAT2B, CCL22, ZFYVE9, CCL25, AGR2, F2, EGLN3, WNT6, ITGA5, LRIG1, MARVELD3, CPEB1, NLRP3, IL17A, SON, GATA1, ZNF746, PARD3, BIRC2, GSK3B, AKT1, TUFT1, VCP, SIRT3, MMP19, HMOX1, HDAC2, PDPN, SPRR2A, BSG, CMTM8, IGFBP7, NDRG2, SOX9, CDKN1B, CXCL12, CCN2, NR2C2, TYRO3, EZR, TACC3, PKP3, CDKN2A, CD14, ANG, NES, ZYX, EHMT2, SFTPC, USP9X, FGF1, MUC2, NFIC, KDM5A, NDRG1, MITF, EEF1D, EIF3I, PTK2, ZEB1, SNAI1, PLXND1, HDAC3, CD82, SMAD9, HAS2, DKK1, SPRY1, DNMT1, SPHK1, PROP1, TBX20, NHERF1
Column: JCMM-25-3194-s005.xlsx-dbEMT_list-TGFB1
Caption: is available online at. http://dbemt.bioinfo‐minzhao.org/. 15 The retrieved genes are shown in Supplemental Table **S1**  Table S1  Click here for additional data file

Paper: PMC8034457
